Paper: PMC4482623 (part 32 of 41)
Source: Rummagene, which extracts columns of genes from supplementary tables. Genes are given as human symbols even where the study used another organism, and not in the table's order.

Column: pone.0130743.s007.xls-Top_15-Unnamed_4
Genes (2425): A2M AATF ABCA1 ABCC1 ABCC2 ABCC4 ABCC8 ABL1 ABR ACACA ACD ACIN1 ACTB ACTBL2 ACTG1 ACTL6A ACTN1 ACTN4 ACTR3 ACTR5 ACTR8 ACVR1 ACVR1B ACVR2A ADAM10 ADCY5 ADGRB1 ADORA1 ADORA2A ADPRS ADRA2A ADRB1 ADRB2 ADRM1 ADSL AFDN AFF1 AFF4 AGPS AGTR1 AGTR2 AHNAK AHR AICDA AIRE AKAP10 AKAP11 AKAP5 AKT1 AKT2 ALB ALCAM ALDOA ALK ALOX5 ALOX5AP ALX4 ALYREF AMBP AMFR AMIGO2 AMOT AMOTL2 ANAPC1 ANAPC11 ANAPC2 ANAPC4 ANAPC5 ANAPC7 ANK1 ANK3 ANKRD28 ANP32A ANXA1 ANXA3 ANXA5 ANXA7 AP2A1 AP2A2 AP2B1 AP2M1 AP2S1 APAF1 APBA1 APBB1 APC APEX1 APLP1 APLP2 APOA2 APOB APOH APP APPL1 AR ARAP1 ARF6 ARFGAP1 ARFIP2 ARHGAP32 ARHGAP5 ARHGEF1 ARID1A ARL3 ARL4D ARNT ARPC3 ARRB1 ARRB2 ASAP2 ASF1B ASH2L ASIC3 ASPSCR1 ATF1 ATF2 ATF3 ATF4 ATF5 ATM ATN1 ATP1A1 ATP1B1 ATP2B4 ATP4A ATP5F1A ATP5F1B ATP6V1A ATP6V1B1 ATP6V1B2 ATP6V1C1 ATP6V1E1 ATP6V1H ATR ATRIP ATRX ATXN1 ATXN1L ATXN2 ATXN2L ATXN3 ATXN7 AUP1 AURKA AURKB AXIN1 AZIN1 B2M BACE1 BACH1 BACH2 BAG1 BAG3 BAG4 BAIAP2 BANF1 BAP1 BARD1 BARX1 BAX BAZ1B BBS1 BCAN BCAS2 BCCIP BCL10 BCL2 BCL2L1 BCL3 BCL6 BCLAF1 BCOR BCR BECN1 BFAR BIN1 BIRC2 BIRC5 BLK BLM BLNK BLOC1S2 BLZF1 BMAL1 BMF BMI1 BMPR1B BMPR2 BMX BNIP2 BNIP3L BPTF BRAF BRCA1 BRCA2 BRCC3 BRD4 BRMS1 BRSK1 BSG BTF3 BTK BTRC BUB3 BUD23 BYSL C3 C5AR1 C8A CA9 CABIN1 CACNA1A CACNG2 CAD CALCOCO2 CALM1 CALM2 CALM3 CALR CAMK1 CAMK2A CAMK2D CAND1 CANX CAP1 CAPN1 CAPN2 CAPNS1 CAPRIN1 CARM1 CASP10 CASP2 CASP3 CASP8 CASP9 CAV1 CAV2 CAV3 CAVIN1 CBFA2T2 CBFA2T3 CBFB CBL CBLB CBX1 CBX2 CBX3 CBX4 CBX5 CBX6 CBX7 CBX8 CCAR2 CCDC85B CCN2 CCNA1 CCNA2 CCNB1 CCND1 CCND3 CCNDBP1 CCNE1 CCNT1 CCS CCT2 CCT3 CCT5 CCT8 CD19 CD226 CD247 CD274 CD28 CD2AP CD2BP2 CD36 CD3E CD4 CD40 CD40LG CD44 CD46 CD5 CD59 CD7 CD80 CD81 CD82 CD8A CD9 CDC20 CDC23 CDC25A CDC25B CDC25C CDC27 CDC34 CDC37 CDC42 CDC5L CDC6 CDC7 CDC73 CDCA4 CDCA8 CDH1 CDH2 CDH5 CDHR1 CDK1 CDK11A CDK14 CDK16 CDK2 CDK20 CDK4 CDK5 CDK5RAP2 CDK6 CDK7 CDK8 CDK9 CDKN1A CDKN1B CDKN2A CDT1 CDV3 CDYL CEACAM6 CEBPB CEBPD CEBPE CEBPG CELF2 CENPA CENPU CEP164 CEP170 CEP290 CEP350 CEP70 CEP72 CEP76 CFLAR CFTR CHAF1A CHAF1B CHCHD3 CHD1L CHD3 CHD4 CHD7 CHD9 CHEK2 CHMP5 CHP2 CHRD CHRNA1 CHRNA4 CHUK CIB1 CIC CIRBP CITED2 CLDN3 CLIC1 CLIP3 CLK2 CLK3 CLNS1A CLP1 CLSTN1 CLTA CLTC CLU CNBP CNNM3 CNOT1 CNOT10 CNOT12 CNOT2 CNOT3 CNOT7 CNOT9 CNST CNTFR CNTN1 CNTN2 COG5 COIL COL1A1 COL7A1 COP1 COPB1 COPB2 COPG1 COPS2 COPS3 COPS4 COPS5 COPS6 COTL1 CPEB1 CPSF1 CPSF2 CPSF6 CPSF7 CR2 CRCP CREB1 CREB3L2 CREBBP CREBZF CREM CRK CRX CRYAB CSE1L CSK CSNK1A1 CSNK1E CSNK2A1 CSNK2A2 CSNK2B CSPG4 CSRP2 CSTA CSTB CTBP1 CTBP2 CTCF CTDP1 CTLA4 CTNNA1 CTNNB1 CTNNBL1 CTNND1 CTNND2 CTR9 CTSB CTTN CUL1 CUL2 CUL3 CUL4B CUL5 CUX1 CWC22 CWC27 CXADR CXCL9 CXCR3 CXCR4 CXXC1 CYC1 CYCS CYLD CYTH1 CYTH2 DAB2 DAG1 DAPK3 DAXX DAZ1 DAZAP1 DAZAP2 DBN1 DCAF1 DCK DCN DCTN1 DCTN2 DCTN3 DDB1 DDB2 DDIT3 DDOST DDX1 DDX17 DDX19A DDX20 DDX21 DDX23 DDX24 DDX3X DDX42 DDX5 DDX56 DEDD DEK DENND4A DFFA DFFB DGKQ DGKZ DHRS2 DHX15 DHX16 DHX8 DHX9 DIAPH1 DKC1 DLG1 DLG2 DLG3 DLG4 DLGAP1 DLX2 DLX5 DMAP1 DNAJA3 DNAJB1 DNAJB11 DNAJC14 DNMBP DNMT1 DNMT3A DNMT3B DNTT DNTTIP1 DOT1L DPF2 DPP7 DPY30 DR1 DRAP1 DRD1 DRD3 DRD4 DSG1 DSP DTNA DTNBP1 DTX2 DUSP1 DUSP22 DUSP3 DUSP6 DVL1 DVL2 DYNC1I1 DYNC1LI2 DYNLL1 DYNLT3 DYRK1A DYRK1B DYRK2 E2F1 E2F3 E2F4 E2F6 EBI3 ECPAS ECT2 EDAR EDF1 EEA1 EED EEF1A1 EEF1D EEF1G EEF2K EFNB1 EFNB3 EFTUD2 EGFR EGLN2 EGLN3 EGR1 EGR2 EHD1 EHD2 EHD4 EHMT1 EHMT2 EID2 EIF2AK2 EIF2B1 EIF3A EIF3E EIF4A3 EIF5A EIF6 ELAVL1 ELF2 ELF3 ELK1 ELL ELL2 ELN ELOB ELOC ELP1 EP300 EP400 EPAS1 EPB41L3 EPHA3 EPHA4 EPHA7 EPHB1 EPHB2 EPHB3 EPM2A EPN1 EPOR EPS15 EPS15L1 ERBB2 ERBB3 ERBB4 ERBIN ERCC2 ERCC3 ERCC6 ERI1 ESR1 ESR2 ESRRA ESRRG ETS1 ETS2 ETV4 ETV5 EWSR1 EXOC4 EXOC5 EXOC6 EXOC7 EXOC8 EXOSC10 EXOSC2 EXOSC4 EXOSC5 EXOSC6 EXOSC7 EXOSC8 EZH2 EZR F3 FADD FAF1 FAM169A FANCA FANCB FANCC FANCD2 FANCG FANCI FANCL FANCM FAS FASN FBL FBLN1 FBLN2 FBXO25 FBXO38 FBXW11 FEM1B FGF1 FGF2 FGFR2 FGR FHL1 FHL2 FHL3 FIP1L1 FIS1 FKBP3 FLNA FLNB FLNC FLOT1 FLOT2 FMNL1 FMR1 FN1 FOS FOSL1 FOXA2 FOXM1 FOXO3 FOXP1 FOXP3 FOXP4 FUBP1 FUBP3 FURIN FUS FXR1 FYN FZD1 FZD4 FZR1 G3BP1 GABARAP GABBR2 GABPA GABPB1 GABRB1 GABRR1 GADD45A GADD45G GAPDH GATA1 GATA2 GATA3 GATA4 GATAD2B GCH1 GCKR GCM1 GEM GEMIN4 GFAP GFI1 GFI1B GGA2 GHR GIT2 GJA1 GJB1 GK GLI1 GLI2 GLI3 GLP1R GMNN GNA11 GNA12 GNA13 GNAI1 GNAI2 GNAI3 GNAO1 GNAQ GNAZ GNB1 GNB2 GNB4 GNB5 GNG2 GNL3 GOLGA2 GOPC GORAB GORASP2 GP1BA GPHN GPI GPKOW GPS2 GRB10 GRB14 GRB2 GRB7 GRHL3 GRIA2 GRID2 GRIK5 GRIN1 GRIN2B GRIP1 GRK2 GRK5 GSK3B GSTO1 GTF2A1 GTF2A1L GTF2B GTF2E1 GTF2E2 GTF2F1 GTF2F2 GTF2H1 GTF2H4 GTF2I GTF3C1 GTF3C2 GTF3C3 GTF3C4 GTF3C5 GZMB H1-1 H1-10 H1-2 H1-5 H2AC18 H2AC20 H2AX H2AZ1 H2BC21 H3-3A H3-4 H3-5 H3C1 H3C14 H3C15 H3C6 H4C1 H4C14 H4C16 H4C9 HADHB HAND2 HAT1 HAUS6 HBA1 HBP1 HCFC1 HCLS1 HCST HDAC1 HDAC11 HDAC2 HDAC3 HDAC4 HDAC5 HDAC6 HDAC7 HDAC8 HDAC9 HDLBP HEATR1 HECW2 HES1 HEXIM1 HEYL HIC1 HIF1A HINFP HIPK2 HIPK3 HIRA HIVEP1 HLA-A HLA-B HLA-C HLA-DRA HLA-DRB1 HLA-E HLA-G HMG20A HMGA1 HMGB1 HMGN1 HMOX1 HNF1A HNF4A HNRNPA0 HNRNPA1 HNRNPA2B1 HNRNPAB HNRNPC HNRNPD HNRNPF HNRNPH1 HNRNPH2 HNRNPK HNRNPL HNRNPM HNRNPR HNRNPU HNRNPUL1 HOMER2 HOMER3 HOXA1 HOXA5 HOXA9 HOXB9 HOXC11 HOXC13 HOXC9 HOXD4 HP1BP3 HRAS HRG HSD17B10 HSF1 HSF4 HSP90AA1 HSP90AB1 HSP90B1 HSPA1A HSPA1B HSPA1L HSPA2 HSPA4 HSPA5 HSPA8 HSPA9 HSPB2 HSPB8 HSPD1 HTR1A HTR1D HTR2C HTRA2 HTT HUS1 HUWE1 IARS1 ID1 ID2 ID3 IFNGR1 IFNGR2 IFT38 IFT54 IFT81 IGF1 IGF1R IGF2 IGF2BP3 IGF2R IGFBP3 IGFBP7 IGSF8 IK IKBKB IKBKE IKBKG IKZF1 IKZF2 IKZF3 IL12RB1 IL12RB2 IL16 IL1B IL1RAP IL2RG IL4 IL4R IL6ST ILF2 ILF3 ILK IMMT IMPA1 ING1 ING2 ING3 ING4 ING5 INO80B INO80C INO80E INPPL1 INSR INTS1 INTS11 INTS3 INTS5 INTS6 INTS9 IPCEF1 IPO11 IPO13 IPO4 IPO5 IPO7 IPO9 IQCB1 IRAK1 IRAK2 IRF1 IRF2 IRF2BP1 IRF2BP2 IRF3 IRF4 IRF6 IRF7 IRF9 IRS4 ISG15 ISL1 ISL2 ITCH ITGA4 ITGA5 ITGA6 ITGA7 ITGAV ITGB1 ITGB2 ITGB3 ITGB3BP ITGB4 ITGB7 ITPR3 ITSN1 IVNS1ABP JAG1 JAK2 JAM2 JMJD6 JUN JUNB JUND JUP KANSL1 KAT2A KAT2B KAT5 KCNA2 KCNA3 KCNA4 KCNA5 KCNAB1 KCNB1 KCNC1 KCND2 KCND3 KCNH1 KCNH2 KCNIP4 KCNJ10 KCNJ11 KCNJ12 KCNJ2 KCNJ3 KCNJ4 KCNQ1 KCNQ2 KDM1A KDM3A KDM3B KDM5B KDM5C KDM6A KEAP1 KHDRBS1 KHDRBS2 KHDRBS3 KHSRP KIF5B KIN KIR2DL3 KISS1 KIT KLF2 KLF5 KLF6 KLRD1 KMT2A KMT5A KNG1 KPNA1 KPNA2 KPNA3 KPNB1 KRAS KRR1 KRT1 KRT15 KRT19 KRT31 KRT5 KRT7 KTN1 LAP3 LAPTM5 LARP7 LAT LATS1 LATS2 LCK LDB1 LDB2 LDHA LDOC1 LEF1 LGALS3 LHX3 LIG3 LIG4 LILRB1 LILRB2 LIMA1 LIMK1 LIN37 LIN54 LIN7A LIN7B LIN7C LIN9 LMNA LMNB1 LMO2 LMO4 LPL LPP LPXN LRP2 LRP6 LRPAP1 LRPPRC LRRK2 LSM1 LSM2 LSM3 LSM4 LSM7 LUC7L LUC7L2 LY6D LY86 LYAR MACF1 MACROH2A1 MAD1L1 MAD2L1 MAD2L2 MAFF MAFG MAFK MAG MAGEA1 MAGEA11 MAGED1 MAGI1 MAGI2 MAGI3 MAGOH MAML1 MAP1LC3A MAP1S MAP2K3 MAP2K4 MAP2K7 MAP3K11 MAP3K7 MAP4 MAPK10 MAPK12 MAPK14 MAPK3 MAPK6 MAPK7 MAPK8 MAPK8IP2 MAPK9 MAPKAPK2 MAPKAPK5 MAPRE1 MARK2 MARK3 MARK4 MAST2 MATN2 MATR3 MAX MBD1 MBD3 MBD6 MBIP MBP MCM10 MCM2 MCM3 MCM3AP MCM4 MCM5 MCM6 MCM7 MCRS1 MDC1 MDFI MDM2 MEAF6 MECP2 MED1 MED10 MED12 MED14 MED15 MED16 MED17 MED18 MED20 MED21 MED22 MED23 MED24 MED25 MED26 MED27 MED28 MED29 MED30 MED31 MED4 MED6 MED7 MED8 MED9 MEF2A MEF2C MEF2D MEIS1 MEN1 MEOX2 MEP1A MESD MET METTL14 MGA MGMT MGRN1 MIB1 MIS12 MITF MKI67 MLH1 MLLT1 MLLT3 MLX MME MMGT1 MMP2 MMS19 MNAT1 MORF4L2 MPDZ MPG MPP3 MPRIP MPV17 MRE11 MRI1 MRPL12 MRPL23 MRPL58 MRTFA MSH2 MSH3 MSH6 MSL2 MSL3 MSN MSX1 MSX2 MTA1 MTA2 MTA3 MTAP MTNR1A MTREX MUS81 MUSK MXD4 MYB MYBBP1A MYBL2 MYC MYCBP MYD88 MYOC MYOD1 MYOG MYPN NAA15 NAA16 NAA38 NACC1 NAE1 NAP1L1 NAP1L2 NASP NBN NCBP1 NCF1 NCF2 NCK1 NCKAP1 NCKIPSD NCOA1 NCOA2 NCOA3 NCOA6 NCOR1 NCOR2 NCSTN NDEL1 NDUFA2 NDUFAF3 NDUFS1 NDUFV1 NEB NECAP2 NECTIN1 NECTIN2 NECTIN3 NEDD4 NEDD4L NEDD8 NEK2 NEK6 NELFB NELFCD NELFE NFE2 NFE2L2 NFIB NFKB1 NFKB2 NFKBIA NFRKB NFX1 NFYA NFYB NFYC NGFR NHERF1 NHERF2 NHERF4 NHLRC1 NIP7 NIPBL NKX2-5 NKX3-1 NLK NME1 NME2 NMI NMNAT1 NMRAL1 NOD1 NOL3 NONO NOP2 NOP56 NOS1 NOS2 NOTCH1 NOTCH4 NOXA1 NPAS2 NPHP1 NPLOC4 NPM1 NR0B2 NR1H2 NR1H3 NR1I2 NR2C2 NR2E3 NR2F1 NR3C1 NR4A1 NR4A2 NR5A1 NRBP1 NRF1 NRIP1 NRL NRXN1 NSD2 NSD3 NSF NSMCE4A NSUN2 NTHL1 NTM NTRK1 NTRK2 NUB1 NUBP1 NUCB2 NUCLEOLIN NUDT21 NUDT3 NUMB NUP107 NUP153 NUP205 NUP214 NUP42 NUP62 NUP93 NUP98 NXF1 NXT1 NXT2 OCLN OGT OIP5 OPTN OS9 OTX2 P2RX7 P4HB PA2G4 PABPC1 PABPC4 PACSIN1 PACSIN3 PAF1 PAFAH1B1 PAFAH1B2 PAK1 PAK2 PAN2 PARD3 PARD6A PARD6B PARN PARP1 PARP2 PATJ PAWR PAX3 PAX6 PAXIP1 PBRM1 PBX1 PBXIP1 PCBD1 PCBP1 PCBP2 PCGF1 PCGF2 PCGF6 PCM1 PCNA PDCD1 PDCD4 PDCD6IP PDE4DIP PDGFRA PDGFRB PDIA3 PDS5A PDX1 PDZK1 PELI1 PELP1 PER1 PER2 PEX14 PEX19 PFDN2 PFDN4 PFDN5 PFKFB2 PFKM PFN1 PGR PHB1 PHC2 PHF1 PHF20 PHF5A PHF8 PHKG2 PHLPP1 PI4K2A PIAS1 PIAS2 PIAS3 PIAS4 PICK1 PIK3CA PIK3CG PIK3R1 PIM1 PIN1 PINK1 PITX2 PKD1 PKM PKN1 PLAT PLAU PLCG1 PLG PLK1 PLK3 PLK4 PLRG1 PLXNB1 PMF1 PML PMP22 PMS1 PMS2 PNKP PNN PNRC2 POC1B POLA1 POLA2 POLB POLD1 POLD2 POLD3 POLR1A POLR1B POLR1C POLR1H POLR2A POLR2B POLR2C POLR2D POLR2E POLR2F POLR2G POLR2H POLR2J POLR2L POLR3D POLR3F POLR3H POM121 POP1 POP4 POP5 POP7 POT1 POU2F1 POU3F2 POU3F4 POU5F1 PPARA PPARD PPARG PPARGC1A PPARGC1B PPBP PPIA PPID PPIL2 PPIP5K1 PPM1B PPM1G PPP1CA PPP1CB PPP1CC PPP1R12A PPP1R8 PPP1R9B PPP2CA PPP2CB PPP2R5D PPP3CC PPP3R1 PPP6R1 PPP6R3 PQBP1 PRAME PRC1 PRDM1 PRDM4 PRDX5 PRKAA1 PRKAA2 PRKAB2 PRKACA PRKAR1A PRKAR2A PRKCA PRKCB PRKCD PRKCE PRKCG PRKCI PRKCQ PRKCZ PRKD2 PRKDC PRKG1 PRKN PRMT1 PRMT2 PRMT5 PRMT6 PRMT7 PRMT8 PRNP PROC PROX1 PRP4K PRPF19 PRPF3 PRPF31 PRPF39 PRPF4 PRPF40A PRPF6 PRPF8 PSEN1 PSEN2 PSENEN PSMA1 PSMA2 PSMA3 PSMA4 PSMA5 PSMA6 PSMA7 PSMB1 PSMB2 PSMB3 PSMB4 PSMB5 PSMC1 PSMC2 PSMC3 PSMC4 PSMC5 PSMD1 PSMD11 PSMD14 PSMD2 PSMD3 PSMD4 PSMD9 PSME2 PSME4 PSMF1 PTAFR PTBP1 PTEN PTGES3 PTGIR PTGS2 PTK2 PTK2B PTMS PTOV1 PTP4A1 PTP4A2 PTPN14 PTPN6 PTPRC PTPRE PTPRS PTTG1 PUF60 PVR PWP1 PXN PYCARD QKI RAB11A RAB11B RAB3A RAB3GAP1 RAB5A RAB5C RAB8B RABAC1 RAC1 RAC2 RACK1 RAD1 RAD17 RAD18 RAD21 RAD23A RAD23B RAD50 RAD51 RAD54B RAD54L2 RAD9A RAE1 RAF1 RAI1 RALA RALGPS1 RAMP3 RAN RANBP17 RANBP2 RANBP3 RANBP9 RANGAP1 RAP1A RAP1B RAP2A RAPGEF4 RAPSN RARA RARG RASA1 RASD2 RASGRP3 RASSF1 RB1 RB1CC1 RBBP4 RBBP5 RBBP6 RBBP7 RBBP8 RBFOX1 RBL1 RBL2 RBM10 RBM14 RBM15 RBM17 RBM23 RBM25 RBM27 RBM39 RBM4 RBM4B RBM8A RBMS1 RBMX RBPJ RBPMS RBSN RBX1 RCC1 RCHY1 RCOR1 RDX RECQL5 RELA RELB RERE RET RFC1 RFC2 RFC4 RFC5 RFX1 RFX2 RFX3 RFXANK RGS10 RGS14 RGS16 RGS17 RGS18 RGS2 RGS20 RGS4 RGS5 RGS9 RHEB RHOA RHOD RHOXF2 RIC8A RIGI RIMS1 RIN1 RING1 RIPK1 RIPK3 RLF RLIM RNF10 RNF11 RNF111 RNF2 RNF20 RNF4 RNF40 RNF43 RNF7 RNF8 RNPS1 ROR2 RORA RPA1 RPA2 RPA3 RPAP1 RPL11 RPL23 RPL23A RPL3 RPL30 RPL4 RPL5 RPL6 RPL9 RPLP0 RPN1 RPP14 RPP40 RPS10 RPS13 RPS14 RPS19 RPS2 RPS25 RPS27 RPS27A RPS29 RPS6 RPS6KA1 RPS6KA5 RPS6KA6 RPS6KB1 RPS9 RPSA RRAGA RRAGC RRAGD RRAS RRAS2 RRP1B RSL1D1 RSL24D1 RUFY2 RUNX1 RUNX1T1 RUNX2 RUNX3 RUVBL1 RUVBL2 RXRA RXRB RXRG RYBP RYK RYR2 S100A10 S100A16 S100A4 S100A6 S100A7 S100A9 S100P S1PR1 SACS SAFB SAFB2 SAP130 SAP18 SAP30 SAP30BP SARNP SART3 SCAND1 SCN5A SCRIB SCTR SDC1 SDC2 SDCBP SDHA SEH1L SELENOS SELL SENP3 SERBP1 SERPINB3 SERPINB9 SERPING1 SERTAD3 SET SETD2 SETDB1 SETX SF1 SF3A1 SF3A2 SF3A3 SF3B1 SF3B2 SF3B3 SF3B4 SFN SFPQ SFTPD SFXN1 SGK1 SH3BP4 SH3GL2 SH3GLB1 SH3KBP1 SHANK1 SHANK3 SHBG SHC1 SIAH1 SIAH2 SIGMAR1 SIM2 SIN3A SIN3B SIRT1 SIRT2 SIRT3 SIRT6 SIRT7 SIX1 SIX6 SKAP1 SKAP2 SKI SKIC2 SKIL SKP1 SKP2 SLC12A4 SLC16A1 SLC25A10 SLC25A3 SLC25A5 SLC25A6 SLC2A4 SLC30A5 SLC31A2 SLC3A2 SLC4A1 SLC6A3 SLC7A8 SLC9A1 SLC9A2 SLC9A3 SLC9A5 SLU7 SMAD1 SMAD2 SMAD3 SMAD4 SMAD5 SMAD6 SMAD7 SMAD9 SMARCA2 SMARCA4 SMARCA5 SMARCAD1 SMARCB1 SMARCC1 SMARCC2 SMARCD1 SMARCD2 SMARCE1 SMC1A SMC3 SMC4 SMN1 SMURF1 SMURF2 SMYD1 SNAI1 SNAP25 SNAPC1 SNAPC3 SNAPC4 SNCA SND1 SNF8 SNIP1 SNRNP200 SNRNP40 SNRNP70 SNRPA1 SNRPB SNRPD1 SNRPD2 SNRPD3 SNRPF SNTA1 SNTB2 SNU13 SNUPN SNW1 SNX27 SNX5 SNX6 SOCS1 SON SORBS1 SOX2 SOX9 SP1 SP3 SP4 SPC24 SPEN SPG21 SPI1 SPOP SPRY1 SPTA1 SPTAN1 SPTBN4 SQSTM1 SRA1 SRC SREBF1 SREBF2 SREK1 SRF SRPK1 SRPK2 SRPRB SRRM1 SRRM2 SRRT SRSF1 SRSF10 SRSF11 SRSF2 SRSF3 SRSF4 SRSF5 SRSF7 SRSF9 SRY SS18 SS18L1 SSB SSBP1 SSBP3 SSRP1 SSTR2 STAM2 STAMBP STAT1 STAT2 STAT3 STAT5A STAT5B STAT6 STIP1 STK11 STK24 STK38 STK38L STK39 STK4 STOML2 STRBP STRN3 STUB1 STX1A STX4 STXBP1 SUB1 SUDS3 SUFU SUGP1 SUGT1 SULT1E1 SUMO1 SUMO2 SUMO3 SUMO4 SUPT16H SUPT3H SUPT5H SUV39H1 SUV39H2 SUZ12 SVIL SWAP70 SYK SYNCRIP SYT1 SYTL1 SYTL2 SYVN1 TAB1 TAB2 TAB3 TAC1 TACR1 TADA2A TADA3 TAF1 TAF10 TAF12 TAF13 TAF15 TAF1B TAF2 TAF4 TAF5 TAF5L TAF6 TAF7 TAF9 TAL1 TAP2 TARDBP TAT TAX1BP3 TBL1X TBL1XR1 TBP TBPL1 TBX20 TBXA2R TCEA1 TCEAL1 TCERG1 TCF12 TCF3 TCF4 TCF7L1 TCIRG1 TCOF1 TDP2 TEAD1 TEAD2 TEAD3 TEAD4 TEC TERF1 TERF2 TERF2IP TERT TESC TFAP2A TFAP2B TFAP2C TFAP4 TFDP1 TFE3 TFPT TFRC TGFB3 TGFBR1 TGFBR2 TGIF1 TGM2 THAP7 THBS1 THOC1 THOC2 THOC3 THOC5 THOC6 THRA THRAP3 THRB TIAM1 TIMELESS TINF2 TIRAP TJP1 TK1 TLE1 TLE2 TLE3 TLE4 TLE5 TLR2 TLR4 TMEM43 TMPO TNF TNFRSF12A TNFRSF14 TNFRSF1A TNFRSF1B TNFRSF25 TNFRSF8 TNIK TNIP2 TNK2 TNPO1 TNPO2 TNPO3 TOE1 TOMM20 TOMM40 TOP1 TOP2A TOPBP1 TOPORS TP53 TP53BP1 TP53BP2 TP53RK TP63 TP73 TPM1 TPR TRA2A TRA2B TRAF2 TRAF3 TRAF4 TRAF5 TRAF6 TRAIP TRAK2 TRIB3 TRIM11 TRIM21 TRIM22 TRIM23 TRIM24 TRIM25 TRIM27 TRIM28 TRIM32 TRIM33 TRIM41 TRIM5 TRIM63 TRIP13 TRIP4 TRIP6 TRMT6 TRPC1 TRPC4 TRPC6 TRRAP TSC22D1 TSC22D4 TSHR TSPAN13 TSPYL2 TSR1 TTBK2 TTF2 TTN TTR TUBA1A TUBB TUBB2A TUBB2B TUBB6 TUBG1 TUFM TWF2 TWIST1 TXN TXN2 TXNIP TXNL1 TXNL4A TXNRD1 TYMS TYRO3 TYROBP U2AF1 U2AF2 UBA2 UBA52 UBASH3B UBB UBC UBD UBE2C UBE2D1 UBE2D2 UBE2D3 UBE2E1 UBE2E3 UBE2I UBE2L3 UBE2N UBE2T UBE2W UBE3A UBE4B UBL4A UBQLN1 UBR4 UBR5 UBTF UCHL3 UCHL5 UGDH UHRF1 UHRF2 UIMC1 UMPS UNC119 UNC13A UPF1 UPF2 UPF3A UQCRFS1 URM1 UROD USF1 USP1 USP11 USP15 USP17L2 USP2 USP20 USP21 USP22 USP26 USP28 USP36 USP39 USP4 USP48 USP7 USP9X UTP14A UTP6 VAMP2 VAMP3 VAMP8 VAPA VASP VAV1 VAV2 VAV3 VBP1 VCAM1 VCAN VCP VDAC1 VDAC3 VDR VEGFA VEZF1 VHL VIM VKORC1 VPS35 VPS36 VPS4B VWF WAS WASL WBP11 WBP4 WDHD1 WDR33 WDR36 WDR4 WDR48 WDR5 WDR77 WDR82 WEE1 WIPI2 WIZ WRN WWP1 WWP2 XAB2 XBP1 XIAP XPA XPC XPO1 XPO4 XPO5 XPO7 XRCC1 XRCC4 XRCC5 XRCC6 XRN2 YAP1 YBX1 YBX3 YEATS2 YEATS4 YES1 YTHDC1 YWHAB YWHAE YWHAG YWHAH YWHAQ YWHAZ YY1 YY1AP1 ZAP70 ZBED1 ZBTB1 ZBTB14 ZBTB16 ZBTB25 ZBTB3 ZBTB43 ZBTB5 ZBTB9 ZC3HAV1 ZCCHC7 ZFP36 ZFP64 ZHX1 ZHX2 ZMAT2 ZMYM2 ZMYND11 ZMYND8 ZNF165 ZNF174 ZNF212 ZNF232 ZNF24 ZNF273 ZNF281 ZNF3 ZNF331 ZNF384 ZNF397 ZNF407 ZNF408 ZNF423 ZNF440 ZNF446 ZNF473 ZNF490 ZNF496 ZNF502 ZNF512B ZNF519 ZNF606 ZNF638 ZNRF2 ZNRF3 ZPR1 ZSCAN1 ZSCAN18 ZSCAN32 ZWINT ZZZ3
